Paper: PMC6448266
Source: Rummagene, which extracts columns of genes from supplementary tables. Genes are given as human symbols even where the study used another organism, and not in the table's order.

Column: 12967_2019_1867_MOESM1_ESM.xlsx-Additional_Table_2-Additional_Table_2_DNAH_mutations_in_our_chort_with_64_FFPE_samples_of_gastric_adenocarcinoma
Caption: reads were trimmed and filtered with Trimmomatic. The resulting reads were aligned to the hg**1**  Additional file 1: Table S1. The filtering conditions to detect somatic SNV. Table S2. DNAH mutations in our cohort with 64 FFPE samples of gastric adenocarcinoma
Genes (13): DNAH1, DNAH10, DNAH11, DNAH12, DNAH14, DNAH17, DNAH2, DNAH3, DNAH5, DNAH6, DNAH7, DNAH8, DNAH9
